Paper: PMC10076533
Source: Rummagene, which extracts columns of genes from supplementary tables. Genes are given as human symbols even where the study used another organism, and not in the table's order.

Column: Data_Sheet_1.DOCX-4-symbol
Caption: of 2015 through 2020. After removing duplicate and ineffective medication records, 7,508,403 subjects remained (**Supplementary Table S1**)  Click here for additional data file
Genes (71): ADAP2, AFAP1L2, AKR1B10, ARSF, ATP12A, CARHSP1, CCNE1, CDK5R1, CEP55, CLCA2, COBL, CRABP2, CRY2, DSC2, DSG3, FABP5, FAM110C, FAM43A, FUT2, GDPD3, GINS3, GJB6, GPR68, HERC6, HPSE, IL36G, KPNA2, KRT16, KRT6A, KRT6B, KRT77, LCN2, LYN, MPHOSPH6, MPZL2, MX1, MXD1, MYO5A, NAMPT, OAS1, OAS2, OAS3, PI3, PLA2G4D, PLBD1, PNP, POLR3G, RAB10, RAB27A, RAI14, RHCG, RRM2, S100A9, SERPINB1, SERPINB13, SERPINB3, SERPINB4, SLC26A9, SNTB1, SOD2, SPTLC2, SPTSSA, TGM1, TMEM116, TXNDC17, UBE2F, UBE2G1, UPP1, VMP1, WFS1, WNT5A
